Paper: PMC12613781
Gene lists read by software from the paper's tables and supplementary files (Rummagene). Names were converted to human gene symbols, whatever the organism studied; row order is not kept.

Column: 12967_2025_7332_MOESM2_ESM.docx-0-Gene
Genes (10): ALKBH5, MMP2, CCL2, METTL14, WTAP, IL10, METTL3, FTO, IL6, GAPDH
